Source: Rummagene, which extracts columns of genes from supplementary tables. Genes are given as human symbols even where the study used another organism, and not in the table's order.

Genes (7): HTR1E RPS25 RPS26 FAU RPS27 RPS28 RPS29
Column: SC-015-D4SC05092D-s001.pdf-0-S25

Paper: PMC11403944
